Gene lists read by software from the paper's tables and supplementary files (Rummagene). Names were converted to human gene symbols, whatever the organism studied; row order is not kept.

Genes (7): QPCT, CS, TP63, ABCB6, STS, ADA, MID1
Column: EOR-23-0159.nxml-Table_1-Diagnosis

Genes (6): STS, MID1, ABCB6, ELP1, CS, QPCT
Column: EOR-23-0159.nxml-Table_3-Diagnosis

Genes (5): MID1, QPCT, ANG, STS, CS
Column: EOR-23-0159.nxml-Table_4-Diagnosis

Paper: PMC11195336
